Source: Rummagene, which extracts columns of genes from supplementary tables. Genes are given as human symbols even where the study used another organism, and not in the table's order.

Genes (55): ABL1, ABL2, AKT1, AKT2, AKT3, ALK, ATR, AURKA, BRAF, BTK, CDK4, CDK6, CSF1R, DDR1, DDR2, EGFR, EPHA2, ERBB2, FGFR1, FGFR2, FGFR3, FGFR4, FLT1, FLT3, FLT4, FYN, IGF1R, JAK1, JAK2, JAK3, KDR, KIT, LCK, LYN, MAP2K1, MAP2K2, MET, MST1R, MTOR, PAK1, PAK2, PDGFRA, PDGFRB, PIK3CA, PIK3CB, PIK3CD, PIM1, PRKDC, RAF1, RET, SRC, TEK, TYK2, WEE1, YES1
Column: 12014_2023_9448_MOESM2_ESM.xlsx-55Druggable_Kinases-55_druggable_kinases

Genes (47): ADCK1, AGK, AURKB, BMPR1B, CAMK1D, CDK11A, CDK11B, CLK3, CSNK1A1, CSNK1G3, CSNK2A1, CSNK2A2, CSNK2B, DAPK2, DAPK3, EPHA5, EPHB2, EPHB3, GAK, GSK3A, IRAK1, MAP2K3, MAP3K5, MAP4K2, MAP4K4, MAP4K5, MAPK3, MASTL, MLKL, NEK5, NEK9, PDXK, PHKA2, PRKCA, PRKD3, PRKX, ROR2, RPS6KA1, RPS6KA3, RPS6KA5, SLK, SRPK1, STK16, TAOK2, TGFBR2, TRIM28, TRRAP
Column: 12014_2023_9448_MOESM2_ESM.xlsx-47basal_luminal_specific_protei-Symbol

Genes (532): AAK1, ABL1, ABL2, ACVR1, ACVR1B, ACVR1C, ADCK1, ADCK5, ADK, AGK, AK1, AK2, AK6, AK7, AK9, AKT1, AKT2, AKT3, ALDH18A1, ALPK1, ALPK3, ANKK1, ARAF, ATM, ATR, AURKA, AURKB, AURKC, AXL, BAZ1A, BAZ1B, BCKDK, BLK, BMP2K, BMPR1A, BMPR1B, BMPR2, BRAF, BRSK1, BRSK2, BTK, BUB1, CACNB1, CACNB3, CACNB4, CAMK1, CAMK1D, CAMK1G, CAMK2A, CAMK2B, CAMK2D, CAMK2G, CAMK4, CAMKK2, CAMKV, CARD14, CASK, CDC42BPA, CDC42BPB, CDC42BPG, CDC7, CDK1, CDK11A, CDK11B, CDK12, CDK13, CDK14, CDK15, CDK16, CDK17, CDK18, CDK19, CDK2, CDK20, CDK3, CDK4, CDK5, CDK6, CDK7, CDK8, CDK9, CDKL2, CDKL3, CDKL4, CDKL5, CERKL, CHEK1, CHEK2, CHKA, CHUK, CILK1, CIT, CKM, CKMT1A, CKMT1B, CLK1, CLK2, CLK3, CLK4, CNTLN, COASY, COQ8A, COQ8B, CSF1R, CSK, CSNK1A1, CSNK1A1L, CSNK1D, CSNK1E, CSNK1G1, CSNK1G2, CSNK1G3, CSNK2A1, CSNK2A2, CSNK2A3, CSNK2B, DAPK1, DAPK2, DAPK3, DCAKD, DCK, DCLK2, DCLK3, DDR1, DDR2, DGKA, DGKD, DGKE, DGKG, DGKH, DGKK, DGKQ, DGKZ, DGUOK, DIPK2A, DLG1, DLG2, DLG4, DLG5, DMPK, DSTYK, DTYMK, DYRK1A, DYRK1B, DYRK2, DYRK3, DYRK4, EEF2K, EGFR, EIF2AK1, EIF2AK2, EIF2AK3, EIF2AK4, EPHA1, EPHA10, EPHA2, EPHA3, EPHA4, EPHA5, EPHA6, EPHA7, EPHA8, EPHB1, EPHB2, EPHB3, EPHB4, ERBB2, ERBB3, ERBB4, ERN1, FAM20B, FASTKD1, FASTKD3, FASTKD4, FASTKD5, FCSK, FER, FES, FGFR1, FGFR2, FGFR3, FGFR4, FGR, FLT1, FLT3, FLT4, FN3K, FN3KRP, FRK, FYN, GAK, GALK1, GK, GLUL, GNE, GRK1, GRK2, GRK3, GRK4, GRK7, GSK3A, GSK3B, GUCY2C, GUCY2D, HCK, HIPK1, HIPK2, HIPK3, HK1, HK2, HK3, HKDC1, IDNK, IGF1R, IKBKB, IKBKE, ILK, INSR, INSRR, IP6K1, IPPK, IRAK1, IRAK2, IRAK3, IRAK4, ITPKB, JAK1, JAK2, JAK3, KALRN, KDR, KHK, KIT, KSR1, KTI12, LATS1, LATS2, LCK, LIMK1, LIMK2, LMTK1, LMTK3, LRRK2, LYN, MAGI1, MAGI3, MAK, MAP2K1, MAP2K2, MAP2K3, MAP2K4, MAP2K5, MAP2K6, MAP3K1, MAP3K10, MAP3K11, MAP3K12, MAP3K14, MAP3K15, MAP3K19, MAP3K2, MAP3K20, MAP3K21, MAP3K3, MAP3K4, MAP3K5, MAP3K6, MAP3K8, MAP3K9, MAP4K1, MAP4K2, MAP4K3, MAP4K4, MAP4K5, MAPK1, MAPK10, MAPK11, MAPK12, MAPK13, MAPK14, MAPK15, MAPK3, MAPK4, MAPK6, MAPK7, MAPK8, MAPK9, MAPKAPK2, MAPKAPK3, MAPKAPK5, MARK1, MARK2, MARK3, MARK4, MAST1, MAST2, MAST3, MAST4, MASTL, MATK, MELK, MERTK, MET, MINK1, MKNK2, MLKL, MPP1, MPP2, MPP3, MST1R, MTOR, MUSK, MYLK, MYLK2, MYLK3, MYLK4, MYO3A, MYO3B, NADK, NADK2, NAGK, NDUFA10, NEK1, NEK10, NEK11, NEK2, NEK3, NEK4, NEK5, NEK6, NEK7, NEK8, NEK9, NEXN, NLK, NME1, NME2, NME4, NME5, NRBP1, NRBP2, NRK, NUAK1, NUAK2, OBSCN, OXSR1, PAK1, PAK2, PAK3, PAK4, PAK5, PAK6, PALS1, PANK2, PANK4, PASK, PDGFRA, PDGFRB, PDIK1L, PDK1, PDK2, PDK3, PDK4, PDPK1, PDXK, PFKFB3, PFKFB4, PFKL, PFKM, PFKP, PGK1, PGK2, PHKA1, PHKA2, PHKB, PHKG2, PI4K2A, PI4K2B, PI4KA, PI4KB, PIK3C2A, PIK3C2B, PIK3C3, PIK3CA, PIK3CB, PIK3CD, PIK3CG, PIK3R4, PIKFYVE, PIP4K2A, PIP4K2B, PIP4K2C, PKLR, PKM, PKMYT1, PKN1, PKN2, PKN3, PLK1, PLK4, POMK, PPIP5K1, PPIP5K2, PRAG1, PRKAA1, PRKAA2, PRKACA, PRKACB, PRKACG, PRKCA, PRKCB, PRKCD, PRKCE, PRKCG, PRKCH, PRKCI, PRKCQ, PRKCZ, PRKD1, PRKD2, PRKD3, PRKDC, PRKG1, PRKX, PRP4K, PTK2, PTK2B, PTK6, PTK7, RAF1, RET, RFK, RIOK1, RIOK2, RIOK3, RIPK1, RIPK2, RIPK3, RNASEL, ROCK1, ROCK2, ROR1, ROR2, ROS1, RPS6KA1, RPS6KA2, RPS6KA3, RPS6KA4, RPS6KA5, RPS6KA6, RPS6KB1, RPS6KC1, SBK1, SCYL1, SCYL2, SGK1, SGK3, SIK2, SIK3, SLK, SMG1, SNRK, SPEG, SPHK2, SRC, SRMS, STK10, STK11, STK16, STK17A, STK17B, STK24, STK25, STK26, STK3, STK31, STK32A, STK32C, STK35, STK36, STK39, STK4, STRADB, SYK, TAF1, TAOK1, TAOK2, TAOK3, TBK1, TEC, TESK1, TESK2, TEX14, TGFBR1, TGFBR2, TJP1, TJP2, TJP3, TK2, TKFC, TLK1, TLK2, TNIK, TNK1, TNK2, TP53RK, TPTEP2-CSNK1E, TRIB1, TRIO, TRPM6, TRPM7, TRRAP, TSSK3, TSSK4, TTBK1, TTBK2, TTK, TTN, TYK2, TYRO3, UCK1, UCK2, UCKL1, ULK1, ULK2, ULK3, ULK4, WEE1, WNK2, WNK3, YES1, ZAP70
Column: 12014_2023_9448_MOESM2_ESM.xlsx-sKiPs_counts-GeneSymbol

Genes (79): ABL1, ABL2, ADCK1, AGK, AKT1, AKT2, ATR, AURKA, AURKB, BRD2, BRD3, BRD4, BTK, CDK4, CDK5, CDK6, CLK3, CSNK1A1, CSNK2A1, CSNK2A2, CSNK2B, DAPK3, DDR1, DDR2, EGFR, EPHA2, EPHA5, EPHB2, EPHB3, ERBB2, FASN, FGFR1, FGFR2, FGFR4, FYN, GAK, GSK3A, IGF1R, IRAK1, JAK1, LYN, MAP2K1, MAP2K2, MAP2K3, MAP3K5, MAP4K2, MAP4K4, MAP4K5, MAPK3, MASTL, MET, MLKL, MST1R, MTOR, NEK9, PAK2, PDGFRB, PDXK, PHKA2, PRKCA, PRKD3, PRKDC, PRKX, RAF1, RET, RPS6KA1, RPS6KA3, RPS6KA5, SLK, SRC, SRPK1, STK16, TAOK2, TGFBR2, TRIM28, TRRAP, TYK2, WEE1, YES1
Column: 12014_2023_9448_MOESM2_ESM.xlsx-Dilutions_9KiP_individual_DDA-Log-transf

Genes (84): ABL1, ABL2, ADCK1, AGK, AKT1, AKT2, ATR, AURKA, AURKB, BRD2, BRD3, BRD4, BTK, CAMK1D, CDK11B, CDK4, CDK5, CDK6, CLK3, CSNK1A1, CSNK2A1, CSNK2A2, CSNK2B, DAPK3, DDR1, DDR2, EGFR, EPHA2, EPHA5, EPHB2, EPHB3, ERBB2, FASN, FGFR1, FGFR2, FGFR4, FYN, GAK, GSK3A, IGF1R, IRAK1, JAK1, LYN, MAP2K1, MAP2K2, MAP2K3, MAP3K5, MAP4K2, MAP4K4, MAP4K5, MAPK3, MASTL, MET, MLKL, MST1R, MTOR, NEK9, PAK2, PDGFRB, PDXK, PHKA2, PIK3CA, PIK3CB, PIK3CD, PRKCA, PRKD3, PRKDC, PRKX, RAF1, RET, RPS6KA1, RPS6KA3, RPS6KA5, SLK, SRC, SRPK1, STK16, TAOK2, TGFBR2, TRIM28, TRRAP, TYK2, WEE1, YES1
Column: 12014_2023_9448_MOESM2_ESM.xlsx-Dilutions_9KiP_individual_PRM-input

Genes (98): ABL1, ABL2, ACVR1B, ADCK1, AGK, AKT1, AKT2, ATR, AURKA, AURKB, AXL, BMPR1B, BRAF, BRD2, BRD3, BRD4, BTK, CAMK1D, CDK11B, CDK4, CDK5, CDK6, CLK3, CSF1R, CSNK1A1, CSNK2A1, CSNK2A2, CSNK2B, DAPK2, DAPK3, DDR1, DDR2, EGFR, EPHA2, EPHB2, EPHB3, ERBB2, ERBB4, FASN, FGFR1, FGFR2, FGFR3, FGFR4, FLT4, FRK, FYN, GAK, GSK3A, HCK, IDH1, IDH2, IGF1R, INSR, IRAK1, JAK1, LYN, MAP2K1, MAP2K2, MAP2K3, MAP3K5, MAP4K2, MAP4K4, MAP4K5, MAPK3, MASTL, MET, MLKL, MST1R, MTOR, NEK9, PAK2, PDGFRA, PDGFRB, PDXK, PHKA2, PIK3CA, PIK3CD, PRKCA, PRKD3, PRKDC, PRKX, PTK6, RAF1, RET, RPS6KA1, RPS6KA3, RPS6KA5, SLK, SRC, SRPK1, STK16, SYK, TAOK2, TRIM28, TRRAP, TYK2, WEE1, YES1
Column: 12014_2023_9448_MOESM2_ESM.xlsx-WHIM_PDX_PRM_Transitions_Sum-Row_Labels; 12014_2023_9448_MOESM2_ESM.xlsx-Basal_vs_Luminal_pvalues-GeneSymbol; 12014_2023_9448_MOESM2_ESM.xlsx-WHIM_PDX_SureQuant_Transitions-Row_Labels

Genes (101): ABL1, ABL2, ACLY, ACVR1B, ADCK1, AGK, AKT1, AKT2, ATR, AURKA, AURKB, BMPR1B, BRD2, BRD3, BRD4, BTK, CAMK1D, CDK11B, CDK4, CDK5, CDK6, CLK3, CSF1R, CSNK1A1, CSNK1G3, CSNK2A1, CSNK2A2, CSNK2B, DAPK3, DDR1, DDR2, EGFR, EPHA2, EPHB2, EPHB3, ERBB2, ERBB4, FASN, FGFR1, FGFR2, FGFR4, FLT4, FRK, FYN, GAK, GSK3A, HCK, IDH1, IDH2, IGF1R, INSR, IRAK1, JAK1, JAK2, JAK3, KIT, LYN, MAP2K1, MAP2K2, MAP2K3, MAP3K5, MAP4K2, MAP4K4, MAP4K5, MAPK3, MASTL, MET, MLKL, MST1R, MTOR, NEK9, PAK1, PAK2, PDGFRA, PDGFRB, PDXK, PHKA2, PIK3CA, PIK3CD, PRKCA, PRKD3, PRKDC, PRKX, PTK6, RAF1, RET, RPS6KA1, RPS6KA3, SLK, SRC, SRPK1, STK16, SYK, TAOK2, TEK, TGFBR2, TRIM28, TRRAP, TYK2, WEE1, YES1
Column: 12014_2023_9448_MOESM2_ESM.xlsx-DP1_POL_ClinicalSamples_PRM_zsc-GeneSymbol

Genes (94): ABL1, AKT1, AKT2, AURKA, AURKB, AXL, BMPR1B, BRAF, BTK, CD274, CDK4, CDK5, CDK6, DAPK3, DDR1, DDR2, EGFR, EPHA2, EPHB2, EPHB3, ERBB2, FGFR1, FGFR2, FGFR3, FGFR4, FLT4, FRK, FYN, GAK, GBP2, GBP5, GRB7, GSK3A, IGF1R, IGFBP4, INSR, IRAK1, JAK1, JAK3, KIT, LIG1, LYN, MAP2K1, MAP2K2, MAP2K3, MAP3K5, MAP4K2, MAP4K4, MAP4K5, MAPK3, MASTL, MET, MLKL, MST1R, MTOR, MUC1, MUC6, NEK9, NF1, PAK2, PDCD1, PDGFRB, PDXK, PHKA2, PIK3CA, PIK3CB, PIK3CD, PKMYT1, POLD1, POLD2, POLD3, PRKCA, PRKDC, PRKX, RAF1, RET, RPS6KA1, RPS6KA3, RPS6KA5, SLK, SRC, SRPK1, STARD3, STK16, SYK, TAOK2, TEK, TGFBR2, TOP2A, TRIM28, TYK2, WEE1, WIPF2, YES1
Column: 12014_2023_9448_MOESM2_ESM.xlsx-Heavy_Peptide_summary-Protein

Genes (76): ABL1, AKT1, AKT2, AURKA, AURKB, AXL, BRAF, BTK, CDK4, CDK5, CDK6, DAPK3, DDR1, DDR2, EGFR, EPHA2, EPHB2, EPHB3, ERBB2, FGFR1, FGFR2, FGFR3, FGFR4, FLT4, FRK, FYN, GSK3A, IGF1R, INSR, IRAK1, JAK1, JAK3, KIT, LYN, MAP2K1, MAP2K2, MAP2K3, MAP3K5, MAP4K2, MAP4K4, MAP4K5, MAPK3, MASTL, MET, MLKL, MST1R, MTOR, NEK9, PAK2, PDGFRB, PDXK, PHKA2, PIK3CA, PIK3CB, PIK3CD, PKMYT1, PODXL, PRKCA, PRKDC, PRKX, RET, RPS6KA1, RPS6KA3, RPS6KA5, SLK, SRC, SRPK1, STK16, SYK, TAOK2, TEK, TGFBR2, TRIM28, TYK2, WEE1, YES1
Column: 12014_2023_9448_MOESM2_ESM.xlsx-WHIM_PDX_SureQuant_Transitions-fmol_TIC

Paper: PMC10790396
